Gene lists read by software from the paper's tables and supplementary files (Rummagene). Names were converted to human gene symbols, whatever the organism studied; row order is not kept.

Genes (6): ACTB, GAPDH, HDAC1, HDAC2, HDAC3, MYC
Column: 40478_2015_201_MOESM3_ESM.xlsx-Tabelle1-gene

Paper: PMC4382927
